Paper: PMC4858137
Gene lists read by software from the paper's tables and supplementary files (Rummagene). Names were converted to human gene symbols, whatever the organism studied; row order is not kept.

Column: CJP2-1-076-s009.xlsx-Supple_Table2-Unnamed_3
Caption: Supporting Information  Click here for additional data file
Genes (23): ABL1, ALK, APC, ATM, CDKN2A, CSF1R, EGFR, ERBB2, FGFR3, FLT3, GNAQ, KDR, KIT, KRAS, MET, NRAS, PDGFRA, RB1, RET, SMAD4, STK11, TP53, VHL
